Paper: PMC12660399
Source: Rummagene, which extracts columns of genes from supplementary tables. Genes are given as human symbols even where the study used another organism, and not in the table's order.

Column: 41467_2025_65664_MOESM1_ESM.pdf-15-Unnamed_1; 41467_2025_65664_MOESM3_ESM.pdf-3-Unnamed_1
Genes (6): CCDC102B, GSDMC, NPDC1, PRDM16, PTGER2, XK
